Gene lists read by software from the paper's tables and supplementary files (Rummagene). Names were converted to human gene symbols, whatever the organism studied; row order is not kept.

Genes (27): ACLY, ARHGEF17, BOP1, CABS1, CDRT4, CHRNA10, DPF2, FA2H, GBF1, GBP5, HERC1, HSCB, HSF1, JUP, KRT7, NPFFR2, PKD2L1, PLOD3, SEC16B, TFF1, TNRC6B, TPCN2, UGT2B10, UMODL1, USP3, ZC3H11A, ZNF385C
Column: 12711_2021_648_MOESM2_ESM.xlsx-Table_S2-Gene
Caption: wavenumber and predicted-trait QTL, we used functional annotation to find PIV in strong LD (\documentclass[1**2**)  Additional file 2: Table S2. Peak variants of 27 protein-sequence association effects classified as moderately significant for FT-MIR wavenumber phenotypes. Moderately significant effects are those for which the −log﻿10(﻿p-value) of the effect was greater than 1x the Bonferroni threshold of −log10(6.2e-13) and the correlation between the tag variant and the protein-sequence variant was higher than 0.9, but the effect did not meet the criteria of a highly significant effect (see Table 1). Effects where the locus has been identified as highly significant based on the LD with one or more other genes (and is also present in Table 1) are shaded yellow. No. of hits is the number of wavenumbers for which the variant was selected as the representative (most significant) tag variant for a peak. Iterations are defined relative to the base GWAS, with the base GWAS represented as iteration 0. L = Low impact splice region variant; M = Moderate impact missense variant; H = High impact splice donor. Table S3. Minor allele frequencies and allele effects for WGS tag variants with a highly significant protein-sequence association effect in at least one FT-MIR wavenumber. Table S4. Association statistic profiles for 31 highly significant protein-sequence effects identified in FT-MIR wavenumber phenotypes. For each protein-sequence mutation, the proportion of phenotypic and genetic variance that it accounts for is shown for each of the 895 FT-MIR wavenumbers and three FT-MIR predicted milk composition phenotypes. The genetic variance for each phenotype is the SNP-based estimate evaluated by the Bolt-LMM software. Table S5. Chronological profiles across iterations for 17 highly significant protein-sequence association effects observed in FT-MIR wavenumbers, where the association is observed after fitting the top chromosomal variant(s) in previous GWAS iterations and/or the base GWAS as covariates. Iterations are defined relative to the base GWAS, with the base GWAS represented as iteration 0. ﻿P-values at previous iterations for the phenotype, and p﻿﻿-values for the corresponding top chromosomal SNP in that iteration are provided. Table S6. Peak variants of 14 protein-sequence association effects classified as moderately significant for FT-MIR predicted milk composition traits. Moderately significant effects are those where the −log10﻿(﻿p-value) of the effect was greater than 1x the Bonferroni threshold of −log﻿10(6.2e-13) and the correlation between the tag variant and the protein-sequence variant was higher than 0.9, but the effect did not meet the criteria of a highly significant effect (see Table 2). Effects where the locus has been identified as highly significant based on the LD with one or more other genes (and is also present in Table 2) are shaded yellow. Iterations are defined relative to the base GWAS, with the base GWAS represented as iterat [...]

Genes (17): ARHGEF17, CCDC57, DGAT1, ENTREP3, FA2H, GBA1, HSF1, JUP, KRT7, MROH1, MTX1, SCAMP3, SEC16B, STAT5A, TBC1D22A, THBS3, ZNF385C
Column: 12711_2021_648_MOESM2_ESM.xlsx-Table_S6-Gene

Genes (18): ABO, ANKH, CSF2RB, CSN3, ELAPOR1, FA2H, GHDC, GPAT4, IVNS1ABP, KCNJ2, KRTCAP2, LMAN1, LRRC8C, MGST1, PICALM, SH3BP5, SLC50A1, USP3
Column: 12711_2021_Article_648.nxml--Gene
Caption: 25 predicted-trait QTL. Details of these trait QTL and eQTL pairs are in Table **4**  Peak variants for composite milk production traits with co-localized eQTLELAPOR1CSF2RBMGST1USP3ABOIVNS1ABPGPAT4SH3BP5KRTCAP2SLC50A1LRRC8CGHDCKCNJ2ANKHPICALMCSN3FA2HLMAN1

Paper: PMC8290608
